Paper: PMC7303172
Source: Rummagene, which extracts columns of genes from supplementary tables. Genes are given as human symbols even where the study used another organism, and not in the table's order.

Column: 41598_2020_Article_66939.nxml--Abbreviation
Caption: 7 days (Fig. 3a, left); and (ii) a pattern representative of cells cultured for **2**  The most highly up- and down-regulated genes in hDFC induced to undergo osteoblastic differentiationCOMPSORBS2EDNRBRGS4KIAA1199RGS2MMP1MMP8STC1PTGS2FOXE1MMP10WFDC1IER3ADM2PSAT1COL15A1
Genes (7): BGLAP, BMP2, GJA1, GUSB, HPRT1, IBSP, RUNX2

Column: 41598_2020_Article_66939.nxml--Ensembl_ID; 41598_2020_Article_66939.nxml--Gene_symbol
Genes (17): ADM2, CEMIP, COL15A1, COMP, EDNRB, FOXE1, IER3, MMP1, MMP10, MMP8, PSAT1, PTGS2, RGS2, RGS4, SORBS2, STC1, WFDC1
